Paper: PMC3896570
Source: Rummagene, which extracts columns of genes from supplementary tables. Genes are given as human symbols even where the study used another organism, and not in the table's order.

Column: v1.xml-Table_1-USP
Genes (20): USP43 USP19 USP45 USP3 USP22 USP49 USP1 USP15 USP39 USP47 USP7 USP44 USP12 USP11 USP4 USP50 USP42 USP37 USP36 USP46
